Paper: PMC10970479
Source: Rummagene, which extracts columns of genes from supplementary tables. Genes are given as human symbols even where the study used another organism, and not in the table's order.

Column: genes-15-00319.nxml-Table_1-The_72-Gene_Panel
Genes (8): ACTN2, ANK2, ANKRD1, ALPK3, ACTC1, BAG3, ACTA1, ABCC9

Column: genes-15-00319.nxml-Table_1-Unnamed_1
Genes (8): DES, CAV3, CACNB2, CSRP3, CRYAB, DMD, CACNA1C, CASQ2

Column: genes-15-00319.nxml-Table_1-Unnamed_2
Genes (8): DSG2, DTNA, FLNC, DSC2, FKTN, EMD, EYA4, DSP

Column: genes-15-00319.nxml-Table_1-Unnamed_3
Genes (8): KCNH2, KCNJ2, KCNE1, JUP, JPH2, HCN4, GLA, KCNE2

Column: genes-15-00319.nxml-Table_1-Unnamed_4
Genes (8): LAMP2, LDB3, LMNA, LAMA4, MYH6, KCNQ1, MYH7, MYBPC3

Column: genes-15-00319.nxml-Table_1-Unnamed_5
Genes (8): NEBL, MYOZ2, MYOM1, MYL2, NEXN, MYPN, MYLK2, MYL3

Column: genes-15-00319.nxml-Table_1-Unnamed_6
Genes (8): NKX2-5, PDLIM3, RAF1, PLN, PKP2, PRDM16, PTPN11, PRKAG2

Column: genes-15-00319.nxml-Table_1-Unnamed_7
Genes (7): RYR2, TGFB3, SGCD, SCN5A, TMEM43, RBM20, TCAP

Column: genes-15-00319.nxml-Table_1-Unnamed_8
Genes (8): TNNC1, TTN, VCL, TNNI3, TTR, TPM1, TMPO, TNNT2
